Source: Rummagene, which extracts columns of genes from supplementary tables. Genes are given as human symbols even where the study used another organism, and not in the table's order.

Genes (8): ERAP1, FCGR2B, IL12B, TNFRSF1A, ANO6, HLA-B, ORAI1, FCRL4
Column: CDI2013-419357.nxml--Putative_genes_candidate_genes
Caption: Han ethnic Chinese population and what these findings provide about the pathogenesis of AS. **Table 1**  Genes/gene regions definitely associated with AS in Chinese populationHLA-BERAP1IL-23RIL12BTNFRSF1AFCRL4FCGR2BORAI1HAPLN1-EDIL3ANO6Unknown

Paper: PMC3562651
